Paper: PMC12487071
Source: Rummagene, which extracts columns of genes from supplementary tables. Genes are given as human symbols even where the study used another organism, and not in the table's order.

Column: 10194_2025_Article_2132.nxml-Table_3-Gene
Genes (5): ASL, CDC42, HAX1, MAD1L1, NELFCD

Column: 10194_2025_2132_MOESM1_ESM.xlsx-S2-Unnamed_2; 10194_2025_2132_MOESM1_ESM.xlsx-S2-Unnamed_3; 10194_2025_2132_MOESM1_ESM.xlsx-S3-Unnamed_2; 10194_2025_2132_MOESM1_ESM.xlsx-S3-Unnamed_3
Genes (36): ARL14EP, ASL, BORCS8, BTN2A1, BTN3A1, CDC42, CENPM, CYP2D6, FHL3, GCAT, GINM1, H1-0, H3C4, HAX1, HOXB2, HOXB3, KLF7, MAD1L1, MEI1, MRPL34, MSH3, NELFCD, NUTF2, RPS26, SIRT5, SLC2A4RG, SMPD3, TMA7, TMEM171, TMEM41B, TPGS2, TSGA10, UBE2Q2, ZFP36L1, ZNF391, ZSWIM7

Column: 10194_2025_2132_MOESM1_ESM.xlsx-S10-Unnamed_4
Genes (6): BORCS8, CDC42, GINM1, HOXB3, MAD1L1, NELFCD
